Paper: PMC6924177
Source: Rummagene, which extracts columns of genes from supplementary tables. Genes are given as human symbols even where the study used another organism, and not in the table's order.

Column: ol-19-01-0876.nxml--Genes; ol-19-01-0876.nxml--Ensembl_version
Caption: index, 0.675–0.876. Information and the functions of these 15 co-expression genes are listed in **Table IV**  Information and functions of the top 15 genes associated with EIF3M expression using the Ki Colon datasetENSG00000205339ENSG00000130540ENSG00000159921ENSG00000141101ENSG00000125977ENSG00000126261ENSG00000138363ENSG00000132141ENSG00000228409ENSG00000115866ENSG00000109881ENSG00000136104ENSG00000182004ENSG00000134058ENSG00000125870
Genes (14): ATIC CCDC34 CCT6B CDK7 DARS1 EIF2S2 GNE IPO7 NOB1 RNASEH2B SNRPB2 SNRPE SULT4A1 UBA2
